Source: Rummagene, which extracts columns of genes from supplementary tables. Genes are given as human symbols even where the study used another organism, and not in the table's order.

Genes (1938): AAK1, AARS1, ABAT, ABCD3, ABHD10, ABHD11, ABHD12, ABHD14B, ABHD16A, ABI1, ABI2, ABLIM1, ABLIM2, ABR, ABRACL, ACAA1, ACAA2, ACACA, ACAD8, ACAD9, ACADM, ACADSB, ACADVL, ACAT1, ACAT2, ACBD7, ACLY, ACO1, ACO2, ACOT13, ACOT2, ACOT7, ACOT9, ACOX1, ACP1, ACSF3, ACSL6, ACSS1, ACSS3, ACTB, ACTG1, ACTN1, ACTN2, ACTN4, ACTR10, ACTR1A, ACTR2, ACTR3, ACYP2, ADAM10, ADAM11, ADAM22, ADAP1, ADD2, ADD3, ADH5, ADK, ADPRS, ADRM1, ADSS2, AFG3L2, AGAP1, AGAP2, AGAP3, AGFG1, AGK, AGL, AHCY, AHCYL1, AHCYL2, AHNAK, AHNAK2, AHSA1, AIFM1, AIMP1, AIP, AK1, AK3, AK4, AK5, AKAP12, AKR1A1, AKR1B1, AKR1C3, AKR7A2, AKT3, ALAD, ALCAM, ALDH1A1, ALDH1L1, ALDH2, ALDH3A2, ALDH5A1, ALDH6A1, ALDH7A1, ALDOA, ALDOC, ALYREF, AMER2, AMPD2, AMPH, ANK1, ANK2, ANK3, ANKFY1, ANKS1B, ANLN, ANP32A, ANP32E, ANXA11, ANXA2, ANXA3, ANXA4, ANXA5, ANXA6, AP1G1, AP1M1, AP1S1, AP2A1, AP2A2, AP2B1, AP2M1, AP2S1, AP3B2, AP3D1, AP3M2, AP3S1, APBA1, APBB1, APEH, APEX1, APMAP, APOL2, APOO, APP, APPL1, AQP4, ARCN1, ARF3, ARF4, ARF5, ARFGAP2, ARFGEF3, ARHGAP35, ARHGDIA, ARHGDIB, ARHGEF2, ARL2, ARL3, ARL6IP5, ARL8B, ARMC10, ARMCX3, ARPC1A, ARPC2, ARPC3, ARPC4, ARPC5, ARPC5L, ARPP19, ASAH1, ASPA, ASRGL1, ASS1, ATAD1, ATAD3A, ATAT1, ATG3, ATG7, ATIC, ATL1, ATOX1, ATP12A, ATP1A1, ATP1A2, ATP1A3, ATP1B2, ATP1B3, ATP2A2, ATP2B1, ATP2B2, ATP2B4, ATP5F1A, ATP5F1B, ATP5F1C, ATP5F1D, ATP5F1E, ATP5ME, ATP5MF, ATP5MG, ATP5MK, ATP5PB, ATP5PF, ATP5PO, ATP6AP1, ATP6V0A1, ATP6V0D1, ATP6V1A, ATP6V1C1, ATP6V1D, ATP6V1E1, ATP6V1F, ATP6V1G1, ATP6V1G2, ATP6V1H, ATP8A1, ATP9A, ATPAF1, ATRIP, ATXN10, AUH, AVL9, B2M, B4GAT1, BAG3, BAG5, BAG6, BAIAP2, BASP1, BCAN, BCAP29, BCAP31, BCAS3, BCAT1, BCKDHB, BCL2L2, BCLAF1, BCS1L, BDH1, BDH2, BIN1, BLMH, BLVRA, BLVRB, BOLA2, BPHL, BPNT1, BRAF, BRI3BP, BRSK1, BRSK2, BSCL2, BTBD8, BZW1, C2CD2, C2CD2L, C2CD5, C3, CA2, CA4, CAB39, CAB39L, CACNA1B, CACNA1E, CACNB4, CACYBP, CADM1, CADM2, CADPS, CALB1, CALB2, CALD1, CALM1, CALR, CALU, CAMK1, CAMK2A, CAMK2B, CAMK2G, CAMK4, CAMKK2, CAMKV, CAND1, CAP1, CAP2, CAPG, CAPN1, CAPNS1, CAPRIN1, CAPZA1, CAPZA2, CAPZB, CARM1, CARMIL2, CARS1, CASK, CASKIN1, CAST, CAT, CAVIN1, CBR1, CBR3, CBX3, CCAR2, CCDC6, CCDC92, CCK, CCNY, CCS, CCT2, CCT3, CCT4, CCT5, CCT6A, CCT7, CCT8, CD200, CD44, CD47, CD59, CDC42, CDC42BPB, CDC50A, CDH13, CDH2, CDIPT, CDK5, CELF2, CEP170, CEP170B, CETN2, CFL1, CHCHD3, CHGB, CHID1, CHL1, CHMP2A, CHMP3, CHMP4B, CHMP5, CHMP6, CHORDC1, CISD1, CISD2, CIT, CKAP4, CKAP5, CKB, CKMT1A, CLASP1, CLCN6, CLIC4, CLIP1, CLIP2, CLPB, CLTC, CLU, CLVS1, CLVS2, CMAS, CMBL, CMPK1, CMTM4, CMTM5, CNBP, CNDP2, CNKSR2, CNPY2, CNRIP1, CNTN1, CNTN2, CNTNAP1, COASY, COL4A1, COMMD9, COMT, COPA, COPB1, COPB2, COPE, COPG1, COPS2, COPS3, COPS5, COPS6, COPS8, COQ5, COQ9, CORO1A, CORO1B, CORO1C, CORO2B, COTL1, COX4I1, COX5B, COX6B1, COX6C, COX7A2, COXFA4, CPE, CPLX1, CPLX2, CPNE4, CPNE5, CPNE6, CPSF6, CPT1A, CPT2, CRACDL, CRAT, CRBN, CRIP2, CRKL, CRMP1, CRTAC1, CRYAB, CRYL1, CRYM, CRYZL1, CS, CSDE1, CSE1L, CSNK1D, CSNK2A1, CSNK2A2, CSNK2B, CSPG5, CSTB, CTBP1, CTNNA2, CTNNB1, CTNND1, CTNND2, CTPS1, CTSD, CUL1, CUL2, CUL3, CUL4B, CUL5, CUTA, CYB5A, CYB5B, CYB5R1, CYB5R3, CYC1, CYCS, CYFIP1, CYFIP2, CYLD, CYRIA, CYTH1, CZIB, DAAM1, DAG1, DARS1, DBI, DBN1, DBT, DCLK1, DCLK2, DCTN1, DCTN2, DCTN3, DCTN4, DCTN6, DDAH1, DDAH2, DDB1, DDOST, DDRGK1, DDT, DDX17, DDX39B, DDX3X, DDX5, DDX6, DECR1, DENR, DGKB, DHRS7, DHX9, DIRAS1, DIRAS2, DLAT, DLD, DLG2, DLG4, DLGAP1, DLGAP4, DLST, DMAC2L, DMTN, DMXL2, DNAJA1, DNAJA2, DNAJA3, DNAJA4, DNAJB1, DNAJB2, DNAJB4, DNAJC11, DNAJC6, DNM1, DNM1L, DNM2, DNM3, DNPH1, DOCK3, DPP10, DPP3, DPP6, DPY30, DPYSL2, DPYSL3, DPYSL4, DPYSL5, DST, DTD1, DUSP3, DUT, DYNC1H1, DYNC1I1, DYNC1I2, DYNC1LI1, DYNC1LI2, DYNLL2, DYNLRB1, DYNLT3, ECH1, ECHDC1, ECHS1, ECI1, EEA1, EEF1A1, EEF1A2, EEF1B2, EEF1D, EEF1E1, EEF1G, EEF2, EFHD2, EGFR, EHD1, EHD3, EIF1, EIF2AK2, EIF2S1, EIF2S2, EIF2S3, EIF3A, EIF3B, EIF3C, EIF3E, EIF3F, EIF3G, EIF3H, EIF3I, EIF3J, EIF3L, EIF4A1, EIF4A2, EIF4A3, EIF4E, EIF4G2, EIF4G3, EIF4H, EIF5, EIF5A, EIF6, EIPR1, ELAVL1, ELAVL2, ELAVL4, ELMO1, ELOB, ELOC, EMC1, ENAH, ENO1, ENO2, ENOPH1, ENPP6, ENSA, EPB41L1, EPB41L2, EPB41L3, EPHA4, EPN2, EPRS1, EPS15, EPS15L1, ERC2, ERH, ERI3, ERP29, ERP44, ESD, ESYT1, ESYT2, ETF1, ETFA, ETFB, ETFDH, ETHE1, EVL, EXOC2, EXOC3, EXOC4, EXOC5, EXOC6B, EXOC7, EXOC8, EZR, F13A1, FABP3, FABP7, FAF2, FAIM2, FAM162A, FAM81A, FARP1, FARSA, FARSB, FASN, FBXL16, FBXL18, FBXO2, FBXO41, FDPS, FECH, FERMT2, FGA, FGB, FGF12, FGG, FH, FHIT, FHL1, FIBP, FIS1, FKBP3, FKBP4, FKBP8, FLOT1, FLOT2, FLRT2, FMC1-LUC7L2, FMNL2, FN3K, FN3KRP, FNTA, FSCN1, FSD1L, FTH1, FTL, FUBP1, FUNDC2, FUS, FXR1, FXYD1, FYN, G3BP2, G6PD, GABARAPL2, GABBR1, GABBR2, GABRA1, GABRB2, GABRB3, GABRG2, GAD1, GAK, GANAB, GAPDH, GAS7, GATC, GATD3, GATM, GCA, GCDH, GCLC, GCSH, GDA, GDAP1, GDAP1L1, GDI1, GDI2, GDPD1, GET3, GFAP, GFUS, GGCT, GGT7, GIGYF2, GIT1, GJB6, GK, GLIPR2, GLO1, GLOD4, GLRX, GLRX3, GLRX5, GLS, GLUD1, GLUL, GMFB, GMPS, GNA11, GNA13, GNAO1, GNAS, GNAZ, GNB1, GNB5, GNG10, GNG12, GNG7, GNL1, GNPDA1, GNPDA2, GORASP2, GOT1, GOT2, GPHN, GPI, GPM6A, GPM6B, GPR158, GPRC5B, GPS1, GPX1, GPX4, GRB2, GRHPR, GRIA1, GRIA2, GRIA3, GRIA4, GRIK2, GRIN1, GRIN2B, GRIPAP1, GRK2, GRM2, GRM3, GRM5, GRPEL1, GSK3A, GSK3B, GSN, GSPT1, GSR, GSS, GSTK1, GSTO1, GSTP1, GUCY1A2, GUCY1B1, GUK1, GYG1, GYS1, H1-4, H2AC19, H2AC21, H2AX, H2AZ2, H3-3B, H3-7, H4C1, HACD3, HACL2, HADH, HADHB, HAGH, HAPLN4, HARS1, HBA2, HDGFL3, HDHD2, HDHD3, HDLBP, HECTD4, HEPACAM, HERC4, HIBCH, HIGD1A, HINT1, HINT2, HINT3, HIP1R, HK1, HMGB1, HMGB2, HMOX2, HNRNPA0, HNRNPA1, HNRNPA2B1, HNRNPAB, HNRNPC, HNRNPDL, HNRNPH1, HNRNPH2, HNRNPH3, HNRNPK, HNRNPL, HNRNPM, HNRNPR, HNRNPU, HNRNPUL2, HOMER1, HOMER3, HP1BP3, HPCA, HPCAL1, HPCAL4, HPRT1, HRAS, HSBP1, HSD17B10, HSD17B12, HSDL1, HSDL2, HSP90AA1, HSP90AB1, HSP90B1, HSPA12A, HSPA12B, HSPA1B, HSPA2, HSPA4, HSPA4L, HSPA5, HSPA8, HSPA9, HSPB1, HSPBP1, HSPD1, HSPE1, HSPG2, HSPH1, HTT, HYCC2, HYOU1, IARS1, IARS2, IDH1, IDH2, IDH3A, IDH3B, IDH3G, IDI1, IGBP1, IGSF21, IGSF8, ILF3, IMMT, IMPA1, IMPDH2, INF2, INPP1, INPP4A, INPP5A, IPO7, IPO9, IQGAP1, IQSEC1, IQSEC2, IRGQ, ISCA1, ISCA2, ISCU, ISOC1, ISOC2, IST1, ITGAV, ITGB1, ITPK1, ITPR1, IVD, JPT1, KARS1, KATNAL1, KATNAL2, KBTBD11, KCNA2, KCNAB2, KCTD12, KCTD16, KGD4, KHDRBS3, KIAA0513, KIF21A, KIF2A, KIF3A, KIF5C, KIFAP3, KLC1, KPNA3, KPNA6, KPNB1, KTN1, KYAT1, KYAT3, L1CAM, LAMA2, LAMB2, LAMC1, LAMP1, LAMTOR1, LAMTOR3, LAMTOR5, LANCL1, LANCL2, LARS1, LCMT1, LDHA, LDHB, LETM1, LGALS1, LGALS3, LGALS3BP, LGALSL, LGI1, LGI3, LIMCH1, LIN7A, LIN7C, LINGO1, LLGL1, LMAN1, LMAN2, LMNA, LMNB1, LMNB2, LMO7, LONP1, LRP1, LRPPRC, LRRC40, LRRC47, LRRC57, LRRC59, LRRC8A, LRSAM1, LSAMP, LTA4H, LYRM4, LZIC, LZTFL1, MACF1, MACROD1, MACROH2A1, MAG, MAGI2, MAGOH, MAL2, MAOA, MAOB, MAP1A, MAP1LC3A, MAP1LC3B, MAP2, MAP2K1, MAP2K2, MAP2K4, MAP6, MAP7D1, MAPK1, MAPK10, MAPK15, MAPK3, MAPK8IP3, MAPRE1, MAPRE2, MAPRE3, MARCKSL1, MAST3, MAT2A, MAT2B, MATR3, MBOAT7, MCAM, MCCC1, MCCC2, MCU, MDH1, MDH2, ME1, ME2, ME3, MECP2, MECR, METAP2, MFN1, MFN2, MFSD6, MGLL, MGST1, MGST3, MICOS13, MICU3, MIF, MINK1, MKKS, MLC1, MLEC, MLF2, MMUT, MOB1A, MPC2, MPI, MPP1, MPP2, MPRIP, MRAS, MRPL12, MSN, MT-ATP6, MT-CO2, MT-ND1, MT-ND4, MT-ND5, MT3, MTAP, MTARC2, MTCH2, MTDH, MTFR1L, MTHFD1, MTMR1, MTMR2, MTOR, MTPN, MTURN, MTX1, MTX2, MVP, MXRA7, MYADM, MYH10, MYH14, MYH9, MYL12A, MYL6, MYL6B, MYLK, MYO18A, MYO1D, MYO5A, MYO6, NAA15, NACA, NADK2, NAGK, NAMPT, NANS, NAP1L1, NAP1L4, NAP1L5, NAPA, NAPB, NAPG, NARS1, NAXD, NBEA, NCALD, NCAM1, NCAM2, NCAN, NCDN, NCEH1, NCK2, NCKAP1, NCKIPSD, NCLN, NCOA7, NCS1, NDEL1, NDRG1, NDRG3, NDRG4, NDUFA10, NDUFA12, NDUFA13, NDUFA2, NDUFA3, NDUFA5, NDUFA6, NDUFA7, NDUFA8, NDUFA9, NDUFAB1, NDUFAF2, NDUFAF4, NDUFB1, NDUFB10, NDUFB3, NDUFB4, NDUFB5, NDUFB8, NDUFC1, NDUFC2, NDUFS1, NDUFS2, NDUFS3, NDUFS4, NDUFS5, NDUFS6, NDUFS7, NDUFS8, NDUFV1, NDUFV2, NECAB1, NECAB2, NECTIN1, NEDD8, NEDD8-MDP1, NEFM, NEGR1, NEO1, NF1, NFASC, NFS1, NFU1, NGEF, NHERF2, NIF3L1, NIN, NIPSNAP2, NISCH, NIT1, NME1, NME2, NME3, NMT1, NNT, NOMO2, NONO, NPEPPS, NPLOC4, NPM1, NPTN, NPTX1, NPTXR, NRBP1, NRBP2, NRCAM, NRXN1, NRXN3, NSF, NT5C2, NT5DC3, NTRK2, NUCB1, NUCLEOLIN, NUDC, NUDCD3, NUDT2, NUDT21, NUDT5, NUMBL, NUTF2, OAT, OCIAD1, OCRL, OGA, OGDH, OGT, OLA1, OLFM1, OMG, OPA1, OPA3, OPTN, OSBP, OSBPL1A, OSBPL8, OSTF1, OTUB1, OXCT1, OXR1, P4HB, PA2G4, PABPC1, PABPC4, PACS1, PACSIN2, PAFAH1B1, PAFAH1B2, PAFAH1B3, PAICS, PAK1, PAK2, PAK3, PALM, PAM, PANK4, PARK7, PARP1, PARVA, PBXIP1, PC, PCBP1, PCBP2, PCBP4, PCCA, PCCB, PCDH1, PCDH9, PCLO, PCMT1, PCP4, PCSK1N, PCYOX1, PCYOX1L, PCYT2, PDCD10, PDCD5, PDCD6, PDCD6IP, PDE1A, PDE1B, PDE2A, PDHA1, PDHB, PDHX, PDIA3, PDIA4, PDIA6, PDK2, PDK3, PDPK1, PDXK, PDXP, PEA15, PEBP1, PEF1, PEPD, PEX5L, PFDN1, PFDN2, PFDN5, PFKL, PFKM, PFKP, PFN1, PFN2, PGAM5, PGAP1, PGD, PGK1, PGLS, PGM1, PGM2, PGM2L1, PGM3, PGP, PGRMC2, PHACTR1, PHAF1, PHB1, PHB2, PHGDH, PHPT1, PHYHIP, PHYHIPL, PI4KA, PICALM, PICK1, PIGN, PIK3R4, PIN1, PIP4K2A, PIP4K2B, PIP4K2C, PIP5K1C, PITPNA, PITPNB, PITPNC1, PKM, PKP4, PLAA, PLCB1, PLCD1, PLCL1, PLCXD3, PLD3, PLEC, PLPBP, PLPP3, PLS3, PLXNA1, PLXNA4, PMPCA, PMPCB, PMVK, PNMA8B, PNP, PNPLA6, PNPO, PON2, POR, POTEE, PPA1, PPA2, PPFIA2, PPFIA3, PPIA, PPIB, PPIF, PPIL1, PPM1B, PPM1E, PPM1H, PPME1, PPP1CA, PPP1CB, PPP1CC, PPP1R12A, PPP1R1B, PPP1R21, PPP1R7, PPP1R9A, PPP1R9B, PPP2CB, PPP2R1A, PPP2R5C, PPP2R5D, PPP2R5E, PPP3CA, PPP3CB, PPP3R1, PPP5C, PPT1, PRAF2, PRCP, PRDX1, PRDX2, PRDX3, PRDX5, PRDX6, PREP, PREPL, PRKACA, PRKACB, PRKACG, PRKAG1, PRKAR1A, PRKAR1B, PRKAR2B, PRKCA, PRKCB, PRKCE, PRKCG, PRKCSH, PRKDC, PRKRA, PRMT1, PRMT5, PRNP, PRPS1, PRPSAP1, PRPSAP2, PRRT3, PRSS1, PRXL2A, PSAP, PSAT1, PSD3, PSIP1, PSMA1, PSMA2, PSMA3, PSMA4, PSMA5, PSMA6, PSMA7, PSMB1, PSMB2, PSMB3, PSMB4, PSMB5, PSMB7, PSMC2, PSMC3, PSMC4, PSMC5, PSMC6, PSMD1, PSMD11, PSMD12, PSMD13, PSMD14, PSMD2, PSMD3, PSMD4, PSMD6, PSMD7, PSMD8, PSME1, PSME2, PSPC1, PTGES2, PTGES3, PTGR1, PTGR3, PTK2, PTK2B, PTMS, PTPA, PTPN11, PTPN23, PTPRA, PTPRD, PTPRN, PTPRN2, PTPRS, PTPRZ1, PTRHD1, PUM1, PURA, PVALB, PYGB, PYGM, QDPR, QKI, QPRT, RAB11B, RAB11FIP5, RAB12, RAB14, RAB18, RAB1B, RAB21, RAB22A, RAB23, RAB24, RAB2A, RAB2B, RAB35, RAB39B, RAB3A, RAB3C, RAB3D, RAB3GAP1, RAB3GAP2, RAB4A, RAB4B, RAB5A, RAB6A, RAB6B, RAB7A, RAB8A, RAB8B, RAB9B, RABGAP1, RABL6, RAC1, RAD23A, RALA, RALB, RALY, RAN, RANBP1, RANBP2, RANGAP1, RAP1B, RAP1GAP, RAP1GAP2, RAP1GDS1, RAP2A, RAP2B, RAPGEF2, RAPGEF4, RARS1, RASA1, RASGRF2, RBFOX3, RBMX, RBP1, RCN2, RDX, REEP5, RELCH, RGS6, RGS7, RHEB, RHOA, RHOG, RHOT1, RIDA, RIMS1, RMDN3, RMND1, RNH1, RO60, ROCK2, ROGDI, RPL10, RPL10A, RPL11, RPL13A, RPL14, RPL15, RPL18, RPL18A, RPL21, RPL22, RPL23, RPL23A, RPL24, RPL26, RPL27, RPL3, RPL30, RPL31, RPL35, RPL35A, RPL38, RPL4, RPL6, RPL7, RPL8, RPLP0, RPLP1, RPLP2, RPN1, RPN2, RPS10-NUDT3, RPS11, RPS12, RPS13, RPS14, RPS15A, RPS16, RPS17, RPS18, RPS19, RPS2, RPS20, RPS23, RPS24, RPS25, RPS26, RPS27, RPS27L, RPS3, RPS3A, RPS4X, RPS5, RPS6, RPS6KA2, RPS7, RPS8, RPS9, RPSA, RRBP1, RTCA, RTCB, RTN1, RTN3, RTN4, RTRAF, RUFY3, RUNDC3A, RUVBL1, RUVBL2, S100A13, S100B, S1PR1, SACM1L, SAFB, SAMHD1, SAMM50, SAR1A, SARS2, SART3, SBDS, SBF1, SCAI, SCAMP3, SCAMP5, SCCPDH, SCFD1, SCG2, SCG3, SCG5, SCN2A, SCN2B, SCN3B, SCO1, SCOC, SDHA, SDHB, SEC13, SEC14L2, SEC22B, SEC23A, SEC24C, SEC31A, SEH1L, SELENBP1, SELENOW, SEPTIN11, SEPTIN3, SEPTIN5, SEPTIN7, SEPTIN8, SEPTIN9, SERBP1, SERINC1, SERPINA1, SF1, SFPQ, SFXN1, SFXN3, SFXN5, SGTB, SH3BGRL, SH3BGRL3, SH3GL1, SH3GL2, SH3GL3, SH3GLB1, SH3GLB2, SHTN1, SIRT2, SIRT3, SIRT5, SLC12A2, SLC12A5, SLC17A6, SLC17A7, SLC1A2, SLC1A3, SLC24A2, SLC25A1, SLC25A11, SLC25A12, SLC25A13, SLC25A22, SLC25A23, SLC25A25, SLC25A3, SLC25A4, SLC25A46, SLC25A5, SLC25A6, SLC27A4, SLC2A1, SLC2A13, SLC2A3, SLC30A3, SLC3A2, SLC4A1, SLC4A4, SLC7A14, SLC7A5, SLC8A1, SLC8A2, SLC9A1, SLC9A6, SLIRP, SMAP1, SNAP25, SNAP91, SNCA, SND1, SNRPA, SNRPB, SNRPD1, SNRPD3, SNRPF, SNTA1, SNX1, SNX12, SNX2, SNX30, SNX4, SNX5, SNX6, SNX9, SOD1, SORBS1, SORBS2, SORD, SPART, SPCS2, SPECC1, SPRYD4, SPTAN1, SPTBN1, SPTBN2, SPTBN4, SRC, SRCIN1, SRGAP2, SRGAP3, SRI, SRM, SRP54, SRP68, SRPK2, SRSF1, SRSF3, SRSF7, SSB, SSBP1, ST13, STAM, STAT3, STIM1, STIP1, STK24, STK32C, STK38L, STK39, STOML2, STRAP, STRN, STUB1, STX12, STX16, STX1B, STX4, STX7, STXBP1, STXBP2, STXBP3, STXBP5, STXBP5L, STXBP6, SUB1, SUCLA2, SUCLG1, SUCLG2, SUGT1, SULT4A1, SUMO3, SURF4, SV2A, SV2B, SYAP1, SYN1, SYN2, SYN3, SYNCRIP, SYNE1, SYNGAP1, SYNGR1, SYNGR3, SYNJ1, SYNPO, SYP, SYT1, SYT12, SYT7, TACO1, TAGLN2, TAGLN3, TALDO1, TAOK1, TARDBP, TARS1, TBC1D10B, TBC1D17, TBC1D24, TBC1D9B, TBCB, TBCD, TCP1, TCP11L1, TECR, TFAM, THOP1, THY1, TICAM2, TIMCC, TIMM10, TIMM13, TIMM29, TIMM44, TIMM50, TIMM8A, TIMM9, TINAGL1, TIPRL, TKT, TLN1, TLN2, TMED10, TMED9, TMEM109, TMEM11, TMEM126A, TMEM14C, TMEM33, TMEM35A, TMOD1, TMOD2, TMSB10, TMT1A, TMX1, TMX3, TMX4, TNPO1, TNPO2, TNR, TOLLIP, TOM1, TOM1L2, TOMM22, TOMM70, TOP2B, TPD52, TPD52L2, TPI1, TPM1, TPM3, TPM4, TPP1, TPP2, TPPP3, TPRG1L, TPT1, TRA2B, TRAP1, TRAPPC3, TRIM23, TRIM28, TRIM3, TRIO, TRNT1, TSFM, TSLIG3A, TSNAX, TSPAN7, TST, TTC7B, TTLL12, TUBA1B, TUBA4A, TUBAL3, TUBB, TUBB4B, TUBB6, TUFM, TWF1, TWF2, TXN2, TXNDC17, TXNDC5, TXNL1, TXNRD1, TXNRD2, UBA1, UBA3, UBA5, UBA52, UBA6, UBE2D3, UBE2K, UBE2M, UBE2N, UBE2V1, UBE2V2, UBL4A, UBQLN1, UBQLN2, UBR3, UBR4, UBXN6, UCHL1, UFM1, UGP2, UNC13A, UPF1, UQCC2, UQCR10, UQCRB, UQCRC2, UQCRH, UQCRQ, USO1, USP11, USP14, USP46, USP5, USP7, USP9X, VAC14, VAMP1, VAPB, VARS1, VAT1, VAT1L, VBP1, VCL, VCP, VDAC1, VDAC2, VDAC3, VIM, VPS13A, VPS13C, VPS16, VPS18, VPS26B, VPS29, VPS33A, VPS35, VPS4A, VPS50, VPS51, VPS52, VPS53, VSNL1, VTA1, WASF1, WASF3, WASL, WBP2, WDFY1, WDR1, WDR13, WDR26, WDR37, WDR44, WDR47, WDR7, WFS1, WNK2, XPNPEP1, XPO1, XPO7, XPOT, XRCC6, YARS1, YARS2, YKT6, YWHAE, YWHAG, YWHAH, YWHAZ, ZC2HC1A, ZMPSTE24
Column: mmc2.xlsx-All_Datasets-DLFPC

Genes (365): ABL2, ACAT1, ACBD5, ACOT7, ACOT8, ACSF2, ACTA1, ACTN1, ADCY1, ADK, AKAP5, ALDOC, ANLN, ANXA5, AP2A1, AP2B1, AP2M1, AP3D1, APBB1, APLP1, ARC, ARF4, ARF6, ARL2, ARL6, ASPA, ASTN1, ATAD1, ATP5PD, ATP5PO, ATP6V0C, BCAS1, BCR, BIN1, BRAF, BSN, C1QB, CADM3, CALU, CAP2, CAPZB, CD38, CD81, CD82, CD9, CDC37, CELF2, CHMP5, CHUK, CISD1, CKAP4, CLCN4, CLDN1, CLIC4, CLMN, CLSTN2, CMC2, CNP, CNPY2, CNPY3, CNTN5, COA3, COTL1, COX6C, CPEB4, CPLX1, CPLX2, CPNE2, CRYAB, CRYL1, CSE1L, CSRP1, DAAM2, DAPK1, DCAF7, DGKB, DGKE, DGKQ, DHRS4, DLD, DNAJC19, DNM2, DOCK1, DOCK4, DOCK5, DOCK9, DPP3, DPP6, DRG2, ECH1, ECI1, EEA1, EEF1A1, EFHD2, EFR3A, EGLN1, EHD1, EHD3, EHD4, ELMO1, ENPP2, ENPP6, ENSA, EPHA4, EPHB1, EPPK1, EPS15, ERC2, ERO1A, ERP44, ESYT2, EXOC1, EXOC3, FABP5, FAIM2, FAT3, FBXO2, FKBP8, FLNC, FLOT2, FMN2, FMNL2, FNBP1, FOLH1, FRYL, G3BP2, GALC, GCDH, GLIPR2, GLTP, GMFB, GNA13, GNAI1, GNAZ, GPD1L, GPHN, GPM6A, GPRIN3, GRIA1, GRIA2, GRIA3, GRIA4, GRID1, GRIN1, GRIP1, GRM2, GRM3, GRM4, GRM8, GSPT2, HAGH, HCFC1, HIP1, HNRNPD, HNRNPK, HSDL2, HSPA8, IGSF3, ILF2, IMPA1, IPO9, ISCA1, ITPKA, ITSN1, KCNA1, KCNA3, KCND3, KCNQ2, KCNT1, KCTD4, KDSR, KHSRP, KIAA1217, KIF2A, KIF3C, L1CAM, LAMP1, LGI1, LGI3, LMTK3, LRFN3, LRRC7, LZTS1, MAPT, MBP, MCAT, MDGA2, MGST3, MIA3, MIB1, MLEC, MOG, MPDZ, MPI, MPRIP, MROH1, MSI2, MT-CO2, MT3, MTCL1, MTMR9, MTOR, MTPN, MTUS2, MYO1B, MYO1D, MYO1E, MYO1F, MYO9A, NCEH1, NDRG2, NEBL, NF1, NME1, NRBP1, NRP1, NRP2, NUCB1, NUMB, NUMBL, OLA1, OMG, OTUB1, OXSR1, PACS1, PAK2, PAK5, PAK6, PALM, PALM2AKAP2, PANK4, PCDH7, PCDH8, PCLO, PDCD5, PDCD6, PDE8A, PDIA6, PDK2, PDPK1, PDXK, PEBP1, PEF1, PELO, PGAM5, PGM3, PICK1, PKN2, PLCD1, PLCL2, PLLP, PPM1H, PPP1R3A, PPP4C, PPP6R3, PRDX2, PRDX3, PRRT2, PSD3, PSMD2, PSMD8, PTGDS, PTGFRN, PTPRE, PTPRG, PTPRS, PTPRT, PXK, RAB10, RAB12, RAB3A, RAB5A, RAB6A, RAB9B, RAP1GDS1, RAP2A, RASA2, RBBP4, RBP2, RFTN2, RGS11, RGS7BP, RHOG, RMND1, RRAGC, RRAS2, RTCB, RTN1, SCAI, SCG2, SCN2A, SCN2B, SCN8A, SEC13, SFXN1, SFXN3, SGTA, SIRPA, SKIC3, SLC12A7, SLC14A1, SLC24A2, SLC30A3, SLC44A1, SNX27, SNX4, SNX9, SORBS3, SOS1, SRPK2, STK39, STMN1, STMN2, STX4, STX7, SUMO3, SVIP, SYN2, SYNJ2, SYNPR, SYPL1, SYT1, SYT11, SYT7, TBCD, TECR, TESC, TIAM1, TIMM13, TIMM9, TJP2, TMX3, TNPO2, TPD52L2, TPM3, TPM4, TPPP, TPPP3, TPRG1L, TRAP1, TRHDE, TRIM2, TTC7B, UBA6, UBE2K, UBE3B, UBE3C, UQCC1, UQCC2, USP9X, VAC14, VAPB, VAT1, VCAN, VPS35, VPS45, VTI1A, WBP2, WDR41, WDR7, WIPF2, WIPI2, XPO1, XPO7, ZZEF1
Column: mmc2.xlsx-All_Datasets-PC

Genes (1684): A2M, AAK1, AARS1, AASDHPPT, ABAT, ABCD3, ABHD11, ABHD12, ABHD16A, ABI1, ABI2, ABLIM1, ABLIM2, ABR, ABRACL, ACAA1, ACACA, ACAD9, ACADM, ACADVL, ACAT1, ACIN1, ACLY, ACO1, ACO2, ACOT13, ACOT7, ACP1, ACSBG1, ACSL3, ACSL6, ACSS1, ACSS3, ACTG1, ACTN1, ACTN2, ACTN4, ACTR10, ACTR2, ACTR3B, ADAM23, ADAP1, ADD1, ADD2, ADD3, ADGRL1, ADK, ADSS2, AFG3L2, AGAP1, AGAP2, AGAP3, AGFG1, AGL, AHCY, AHCYL1, AHCYL2, AHNAK, AIFM1, AIMP1, AIP, AK3, AK5, AKAP12, AKR1B1, AKT3, ALAD, ALB, ALDH1A1, ALDH1B1, ALDH2, ALDH5A1, ALDH6A1, ALDH7A1, ALDH9A1, ALDOA, ALDOC, AMER2, AMPD2, AMPH, ANK2, ANK3, ANKMY2, ANKS1B, ANP32A, ANP32E, ANXA5, ANXA6, AP1G1, AP1M1, AP2A1, AP2A2, AP2B1, AP2M1, AP2S1, AP3B2, AP3D1, AP3M2, AP3S1, APBB1, APEX1, API5, APLP1, APOA1, APOD, APOL2, APOO, APP, APPL1, ARF3, ARF5, ARF6, ARFGAP1, ARFGEF2, ARHGAP1, ARHGAP26, ARHGAP35, ARHGAP44, ARHGDIA, ARHGDIB, ARHGEF11, ARHGEF2, ARHGEF7, ARHGEF9, ARL6IP5, ARL8A, ARMC10, ARPC1A, ARPC2, ARPC3, ARPC4, ARPC5L, ARPP19, ARRB1, ASAH1, ASAP1, ATAD1, ATAD3A, ATAT1, ATCAY, ATL1, ATP1A1, ATP1A2, ATP1A3, ATP1B1, ATP1B2, ATP2A2, ATP2B1, ATP2B2, ATP2B3, ATP2B4, ATP5F1A, ATP5F1B, ATP5F1C, ATP5F1D, ATP5IF1, ATP5MF, ATP5MK, ATP5PB, ATP5PD, ATP5PF, ATP5PO, ATP6AP1, ATP6AP2, ATP6V0A1, ATP6V0D1, ATP6V0D2, ATP6V1A, ATP6V1B2, ATP6V1C1, ATP6V1D, ATP6V1E1, ATP6V1F, ATP6V1G2, ATP6V1H, ATP8A1, ATP9A, AUH, AVL9, BAG3, BAIAP2, BASP1, BCAN, BCAP29, BCAP31, BCAS1, BCKDHA, BCL2L13, BCLAF1, BCS1L, BDH1, BDH2, BIN1, BLVRA, BPNT1, BRAF, BRK1, BRSK1, BSCL2, BSG, BSN, BTBD8, BTF3, C1QBP, C2CD2L, C2CD5, C3, C4B, C6orf136, CA2, CAB39L, CACNA1E, CACNA2D1, CACNA2D2, CACNB4, CACYBP, CADM2, CADM3, CADM4, CADPS, CALB2, CALM1, CALU, CAMK1, CAMK1D, CAMK2A, CAMK2B, CAMKK1, CAMKV, CAMLG, CAMSAP2, CAMSAP3, CAND1, CANX, CAP1, CAP2, CAPN1, CAPN2, CAPNS1, CAPRIN1, CAPZA1, CAPZA2, CAPZB, CARM1, CARMIL2, CARS1, CASK, CASKIN1, CAST, CAT, CAVIN1, CBR1, CBR3, CBX3, CCDC47, CCNY, CCT2, CCT5, CCT7, CCT8, CD47, CD9, CD99L2, CDC37, CDC42, CDC42BPB, CDC50A, CDK18, CDK5, CDV3, CEND1, CENPF, CEP170, CEP170B, CETN2, CFL1, CFL2, CHCHD3, CHCHD4, CHCHD6, CHGB, CHL1, CHMP3, CHMP4B, CHN1, CHORDC1, CHP1, CIT, CKAP4, CKAP5, CLASP1, CLASP2, CLDN11, CLIC1, CLIC4, CLINT1, CLIP2, CLPB, CLPTM1, CLSTN1, CLTA, CLTB, CLTC, CMAS, CMBL, CNP, CNRIP1, CNTFR, CNTN1, CNTN2, CNTNAP1, CNTNAP2, COA3, COA6, COMT, COPA, COPB1, COPB2, COPE, COPG1, COPS3, COPS4, COPS5, COPS6, COPS7A, COQ10B, COQ6, CORO1A, CORO1C, COTL1, COX4I1, COX5A, COXFA4, CPE, CPEB3, CPLX1, CPLX2, CPT1A, CPT2, CRABP1, CRAT, CRIP2, CRK, CRMP1, CRTAC1, CRYAB, CRYL1, CRYM, CSDE1, CSE1L, CSNK2A1, CSNK2A2, CSNK2B, CSRP1, CST3, CTBP1, CTNNA2, CTNNB1, CTNND1, CTNND2, CTTN, CUL1, CUL2, CUL3, CUL4B, CYB5A, CYB5R1, CYC1, CYCS, CYFIP2, CYLD, CYRIA, DAAM2, DARS1, DBI, DBN1, DBNL, DBT, DCLK1, DCLK2, DCTN1, DCTN2, DCTN3, DCTN4, DCTN6, DCUN1D1, DCXR, DDAH1, DDB1, DDOST, DDT, DDX1, DDX17, DDX19A, DDX39B, DDX3X, DDX5, DDX6, DECR1, DENR, DGKB, DHRS7, DHX15, DHX9, DIP2B, DLD, DLG1, DLG2, DLG3, DLG4, DLGAP1, DLGAP3, DLST, DMD, DMTN, DMXL2, DNAJA1, DNAJA2, DNAJA4, DNAJB1, DNAJB2, DNAJB6, DNAJC11, DNAJC5, DNAJC6, DNM1, DNM1L, DNM2, DNM3, DNPEP, DOC2A, DOCK3, DPP10, DPP3, DPP6, DPYSL2, DPYSL4, DPYSL5, DST, DSTN, DTNA, DUSP3, DUT, DYNC1H1, DYNC1LI1, DYNC1LI2, DYNLRB1, DYRK1A, ECHS1, ECI1, ECI2, ECPAS, EEA1, EEF1A1, EEF1A2, EEF1B2, EEF1D, EEF1E1, EEF2, EFHD2, EFR3B, EFTUD2, EGFR, EHD1, EHD2, EHD3, EIF2AK2, EIF2S3, EIF3A, EIF3B, EIF3C, EIF3F, EIF3J, EIF3K, EIF3L, EIF4A2, EIF4A3, EIF4B, EIF4E, EIF4G1, EIF4G2, EIF4G3, EIF4H, EIF5, EIF5A, ELAVL1, ELMO1, ELOB, ELOC, ENO1, ENOPH1, ENSA, EPB41L1, EPB41L2, EPB41L3, EPHA4, EPM2AIP1, EPN1, EPRS1, EPS15L1, ERC2, ERGIC1, ERH, ERI3, ERLIN2, ERMN, ERO1A, ERP29, ESYT2, ETF1, ETFA, ETFB, ETFDH, EWSR1, EXOC2, EXOC3, EXOC4, EXOC5, EXOC7, F13A1, FABP5, FAHD1, FAM114A2, FAM131B, FAM162A, FARSA, FARSB, FBXL16, FBXO2, FDXR, FERMT2, FH, FIBP, FIS1, FKBP1A, FKBP2, FKBP3, FKBP4, FKBP8, FLOT1, FLOT2, FMN2, FMNL2, FN3KRP, FNTA, FSCN1, FSD1, FTH1, FUBP1, FXYD6, FYN, G3BP2, G6PD, GABARAPL2, GABBR1, GABBR2, GABRA1, GABRB3, GABRG2, GAD2, GAP43, GAPDH, GART, GAS7, GATD3, GBE1, GCDH, GCLC, GCSH, GDA, GDAP1, GDAP1L1, GDI1, GDI2, GDPD1, GFAP, GFUS, GGCT, GGT7, GIPC1, GIPC2, GK, GLG1, GLIPR2, GLO1, GLS, GMFB, GMPR2, GMPS, GNA11, GNA13, GNAI1, GNAI2, GNAO1, GNAQ, GNAS, GNB1, GNB5, GNG2, GNG3, GNG7, GNL1, GNPDA1, GPHN, GPI, GPM6A, GPM6B, GPRIN1, GPS1, GPX1, GPX4, GRB2, GRIA1, GRIA2, GRIA3, GRIN1, GRIPAP1, GRM3, GRPEL1, GSK3B, GSN, GSPT1, GSS, GSTP1, GUCY1A2, GUK1, H1-4, H2AC21, H2AC25, H2AX, H2AZ1, H2BC21, H3-3B, H3-7, H4C1, HACD3, HACL2, HADH, HADHA, HADHB, HAGH, HAPLN1, HAPLN2, HARS1, HDGF, HDGFL3, HDHD2, HDHD3, HECTD4, HEPACAM, HERC4, HGS, HIBADH, HINT1, HINT3, HIP1R, HK1, HLA-A, HMGB1, HMGB2, HMOX2, HNRNPA0, HNRNPA1, HNRNPA2B1, HNRNPA3, HNRNPC, HNRNPD, HNRNPH1, HNRNPH2, HNRNPH3, HNRNPK, HNRNPL, HNRNPM, HNRNPR, HNRNPU, HNRNPUL2, HOMER1, HOMER3, HP1BP3, HPCA, HPRT1, HPX, HSD17B12, HSDL1, HSDL2, HSP90AA1, HSP90AB1, HSP90B1, HSPA12A, HSPA1B, HSPA2, HSPA4, HSPA4L, HSPA5, HSPA8, HSPA9, HSPD1, HSPE1, HSPH1, HTRA2, HTT, HUWE1, HYCC2, HYOU1, IARS1, IDH1, IDH2, IDH3A, IDI1, IGBP1, IGSF21, IGSF8, ILF2, ILF3, ILK, IMMT, IMPA1, INA, INPP4A, INPP5A, IPO5, IPO7, IQGAP1, IQSEC1, IQSEC2, IRGQ, ISCA1, ISCU, ITGAV, ITPA, ITPKA, ITSN1, IVD, JPT1, KATNAL1, KBTBD11, KCNAB2, KCNIP4, KCNMA1, KHDRBS1, KIAA0513, KIAA1217, KIF1A, KIF21A, KIF2A, KIF3A, KIF3B, KIF5B, KIF5C, KLC1, KPNA3, KPNA4, KRAS, KTN1, LAMB2, LAMTOR5, LANCL2, LARP1, LASP1, LCMT1, LDHA, LDHB, LETM1, LGALS1, LGALS3, LGI1, LIMCH1, LLGL1, LMAN1, LMAN2, LMBRD2, LMNA, LMNB1, LMNB2, LMO7, LONP1, LPGAT1, LRP1, LRPPRC, LRRC40, LRRC47, LRRC57, LRRC59, LRSAM1, LSAMP, LSM2, LSM8, LTA4H, LY6H, LYPLA1, LYPLA2, LYPLAL1, LYRM4, LYRM7, LZIC, LZTFL1, M6PR, MACF1, MACROH2A1, MADD, MAG, MAGOH, MAL2, MAP1A, MAP1B, MAP1LC3A, MAP1S, MAP2, MAP2K1, MAP2K2, MAP2K4, MAP4, MAP6, MAP6D1, MAP7D1, MAPK10, MAPK15, MAPK8IP3, MAPRE1, MAPRE2, MAPRE3, MARCKS, MARK2, MAT2A, MATR3, MBLAC2, MBP, MCCC1, MCCC2, MCTS1, MCU, MDH1, MDH2, MDP1, ME1, ME2, ME3, MECP2, MECR, MESD, METAP2, MFN2, MGLL, MGST3, MICAL3, MINK1, MMUT, MPC2, MPP1, MPP2, MRAS, MRPL12, MSN, MT-ND1, MTARC2, MTCH1, MTCH2, MTCL3, MTDH, MTFR1L, MTHFD1, MTMR1, MTMR2, MTOR, MTX1, MTX2, MYADM, MYH10, MYL6, MYL6B, MYO18A, MYO1D, MYO5A, MYO6, NACA, NADK2, NAMPT, NANS, NAPB, NAPG, NARS1, NBEA, NCAM1, NCAM2, NCAN, NCEH1, NCK2, NCKAP1, NCKIPSD, NCOA7, NDEL1, NDRG2, NDRG3, NDRG4, NDUFA10, NDUFA12, NDUFA13, NDUFA2, NDUFA6, NDUFA7, NDUFA8, NDUFA9, NDUFAB1, NDUFAF2, NDUFAF4, NDUFB4, NDUFB5, NDUFB7, NDUFB9, NDUFC2, NDUFS2, NDUFS3, NDUFS4, NDUFS5, NDUFS6, NDUFS7, NDUFS8, NDUFV1, NDUFV2, NEBL, NECAB1, NECAP1, NECTIN1, NEFH, NEFL, NEFM, NEGR1, NF1, NFASC, NFS1, NGEF, NHERF1, NHERF2, NIF3L1, NIPSNAP2, NISCH, NIT1, NIT2, NLGN2, NLN, NME1, NME2, NME3, NMT1, NNT, NONO, NOVA1, NPDC1, NPEPPS, NPLOC4, NPM1, NPTN, NPTX1, NRBP1, NRCAM, NRXN1, NRXN3, NSF, NSFL1C, NT5DC3, NTM, NTRK2, NUCLEOLIN, NUDC, NUDCD3, NUDT2, NUDT21, NUDT4, NUDT5, NUMA1, NUMBL, NUTF2, OAT, OCIAD1, OCRL, OGA, OGDH, OGDHL, OGT, OLFM1, OPA1, OPALIN, OPCML, OPTN, ORM1, OSBP, OSBPL1A, OSBPL8, OSTF1, OTUB1, OXCT1, OXR1, OXSR1, P4HB, PABPC1, PACS1, PACSIN1, PACSIN2, PADI2, PAFAH1B1, PAFAH1B3, PAICS, PAK1, PAK3, PALM, PALM2AKAP2, PAM, PANX1, PARK7, PARP1, PBXIP1, PCBP1, PCBP2, PCCA, PCCB, PCDH1, PCDH9, PCLO, PCMT1, PCSK1N, PCYOX1, PCYT2, PDAP1, PDCD5, PDCD6, PDCD6IP, PDE1A, PDE1B, PDE2A, PDHA1, PDHB, PDHX, PDIA4, PDIA6, PDK2, PDK3, PDP1, PDXP, PEBP1, PEPD, PFDN2, PFDN5, PFDN6, PFKL, PFKP, PFN1, PFN2, PGAM2, PGAM5, PGD, PGK1, PGM1, PGM2, PGM2L1, PGM3, PGRMC1, PHACTR1, PHB1, PHB2, PHGDH, PHYHIP, PHYHIPL, PI4KA, PICALM, PICK1, PIK3R1, PIK3R4, PIN1, PIP4K2A, PIP4K2B, PIP4K2C, PIP5K1C, PITPNA, PITPNB, PITPNC1, PKM, PKP4, PLCB1, PLCD1, PLIN3, PLP1, PLPBP, PLPP3, PLS3, PLXNA1, PLXNA4, PLXNB1, PMP2, PMPCA, PMPCB, PMVK, PNP, PON2, POR, PPA1, PPA2, PPCS, PPFIA2, PPFIA3, PPFIA4, PPIA, PPIB, PPID, PPIF, PPIL1, PPM1A, PPM1F, PPME1, PPP1CA, PPP1CB, PPP1R12A, PPP1R1B, PPP1R2, PPP1R7, PPP1R9A, PPP1R9B, PPP2CA, PPP2CB, PPP2R2A, PPP2R2D, PPP2R5D, PPP2R5E, PPP3CA, PPP3CB, PPP3R1, PPP6R2, PRDX1, PRDX2, PRDX3, PRDX6, PREP, PREPL, PRKAA1, PRKAB2, PRKACA, PRKACB, PRKACG, PRKAG1, PRKAR1A, PRKAR1B, PRKAR2A, PRKAR2B, PRKCA, PRKCB, PRKCE, PRKCG, PRKCSH, PRKRA, PRPF19, PRPF8, PRPS1, PRRT2, PRXL2B, PSAP, PSAT1, PSIP1, PSMA1, PSMA3, PSMA4, PSMA5, PSMA6, PSMA7, PSMB4, PSMB5, PSMB6, PSMB7, PSMC2, PSMC4, PSMC5, PSMD10, PSMD11, PSMD12, PSMD13, PSMD14, PSMD2, PSMD3, PSMD5, PSMD6, PSMD8, PSME1, PSMF1, PSPC1, PTBP1, PTBP2, PTGES3, PTGR1, PTGR3, PTK2B, PTMA, PTPA, PTPN11, PTPN23, PTPRA, PTPRD, PTPRN2, PTPRZ1, PTRHD1, PYGB, PYGM, QDPR, QKI, RAB10, RAB11B, RAB12, RAB14, RAB18, RAB1A, RAB1B, RAB2A, RAB2B, RAB35, RAB39B, RAB3A, RAB3C, RAB3D, RAB3GAP1, RAB3GAP2, RAB4A, RAB4B, RAB5B, RAB6A, RAB6B, RAB7A, RAB8A, RAB8B, RABEP1, RABGAP1, RABGGTA, RAC1, RAD23A, RAD23B, RALA, RALY, RAN, RANBP1, RANGAP1, RAP1A, RAP1GAP, RAP1GAP2, RAP1GDS1, RAP2A, RAP2B, RAPGEF2, RAPGEF4, RARS1, RASGRF2, RBBP4, RBBP9, RBM8A, RBMX, RBP1, RBX1, RCN2, RDX, REEP2, REEP5, RELCH, REPS1, RETREG2, RFK, RFTN1, RGS7, RGS7BP, RHEB, RHOA, RHOB, RHOG, RIDA, RMDN3, RNH1, RNPEP, RO60, ROCK2, ROGDI, RPA2, RPA3, RPH3A, RPL10, RPL10A, RPL11, RPL13, RPL14, RPL15, RPL18A, RPL19, RPL21, RPL22, RPL23A, RPL24, RPL26, RPL27, RPL27A, RPL28, RPL29, RPL3, RPL30, RPL31, RPL32, RPL35, RPL36AL, RPL4, RPL5, RPL7A, RPL8, RPLP0, RPLP2, RPN1, RPS10-NUDT3, RPS11, RPS12, RPS13, RPS14, RPS15A, RPS16, RPS17, RPS18, RPS19, RPS2, RPS20, RPS23, RPS24, RPS25, RPS26, RPS27A, RPS28, RPS3, RPS3A, RPS4X, RPS5, RPS7, RPS8, RPS9, RPSA, RTCB, RTN1, RTN3, RTN4, RTRAF, RUFY3, RUSF1, RUVBL2, RYR2, S100A6, S100B, S1PR1, SACM1L, SAE1, SAFB, SAMHD1, SAMM50, SAR1A, SART3, SBDS, SBF1, SCAMP1, SCAMP3, SCAMP5, SCARB2, SCCPDH, SCD5, SCFD1, SCG2, SCG3, SCG5, SCN2A, SCN2B, SCO1, SCOC, SCP2, SCRN1, SCYL1, SDHA, SDHB, SEC14L2, SEC31A, SEC62, SEMA4D, SEPTIN10, SEPTIN11, SEPTIN3, SEPTIN4, SEPTIN5, SEPTIN6, SEPTIN7, SEPTIN8, SEPTIN9, SERINC1, SERPINA1, SET, SF3B3, SFN, SFPQ, SFXN1, SGIP1, SGTA, SGTB, SH3BGRL, SH3GL1, SH3GL2, SH3GL3, SH3GLB1, SH3GLB2, SHANK2, SHANK3, SIRPA, SIRT2, SIRT3, SIRT5, SKP1, SLC12A2, SLC12A5, SLC16A1, SLC17A7, SLC1A2, SLC1A3, SLC25A11, SLC25A13, SLC25A22, SLC25A23, SLC25A3, SLC25A4, SLC25A46, SLC25A5, SLC25A6, SLC2A1, SLC2A3, SLC30A9, SLC32A1, SLC4A4, SLC4A7, SLC6A1, SLC6A11, SLC7A5, SLC9A1, SLIRP, SLK, SMAP1, SMAP2, SMARCC2, SMS, SNAP25, SNAP91, SNCA, SNCB, SNCG, SND1, SNPH, SNRNP200, SNRNP70, SNRPD1, SNRPD3, SNRPE, SNRPG, SNRPN, SNTA1, SNX1, SNX12, SNX27, SNX30, SNX4, SNX5, SNX6, SOD1, SOD2, SORBS1, SORBS2, SORD, SPARCL1, SPCS2, SPTAN1, SPTB, SPTBN1, SPTBN4, SRC, SRCIN1, SRGAP3, SRI, SRP14, SRP54, SRP72, SRP9, SRPK2, SRSF1, SRSF2, SRSF3, SRSF7, SSB, SSBP1, ST13, STAM, STIM1, STIP1, STK24, STK32C, STK38L, STMN1, STMN2, STMN3, STOML2, STRAP, STRN, STUB1, STX12, STX1A, STX1B, STX4, STX7, STXBP1, STXBP3, STXBP5, STXBP5L, SUCLA2, SUCLG1, SUGT1, SV2A, SV2B, SVIP, SYN1, SYN2, SYN3, SYNCRIP, SYNGAP1, SYNGR1, SYNGR3, SYNJ1, SYNPO, SYP, SYT1, SYT2, SYT7, TAGLN2, TAGLN3, TALDO1, TAOK1, TARDBP, TBC1D24, TBCA, TBCB, TBCD, TCEAL5, TCP1, TCP11L1, TECR, TF, TFAM, TGM2, THOP1, THY1, TIGAR, TIMM10, TIMM13, TIMM9, TJP1, TJP2, TK2, TKT, TLN1, TLN2, TMED10, TMEM167A, TMEM65, TMLHE, TMOD1, TMOD2, TMPO, TMSB10, TMT1A, TMX1, TMX3, TNPO2, TNR, TOLLIP, TOM1, TOM1L2, TOMM70, TPD52, TPM1, TPM3, TPM4, TPP2, TPPP, TPR, TPRG1L, TPT1, TRA2B, TRAP1, TRAPPC10, TRIM28, TSC2, TSFM, TSLIG3A, TSN, TSNAX, TSPAN7, TST, TTLL12, TTR, TUBA1A, TUBA1B, TUBA4A, TUBB, TUBB2A, TUBB3, TUBB4B, TUFM, TWF1, TWF2, TXNDC17, TXNDC5, TXNL1, TXNRD1, U2AF2, UBA2, UBA3, UBA5, UBA6, UBAP2L, UBE2D3, UBE2I, UBE2M, UBE2N, UBE2O, UBE2V1, UBE2V2, UBL4A, UBQLN1, UBQLN2, UBXN6, UCHL1, UFL1, UGGT1, UGP2, UPF1, UQCRB, UQCRC2, UQCRQ, USO1, USP15, USP5, VAMP2, VAPA, VAPB, VARS1, VAT1, VBP1, VCAN, VDAC1, VDAC2, VPS11, VPS13A, VPS13C, VPS26B, VPS29, VPS35, VPS45, VPS4A, VPS50, VPS51, VPS52, VSNL1, WARS1, WASF1, WASL, WDR11, WDR37, WDR44, WDR47, WDR7, WIPI2, WNK2, XPO1, XRCC5, XRCC6, YARS1, YARS2, YKT6, YWHAB, YWHAE, YWHAG, YWHAH, YWHAQ, YWHAZ, ZC2HC1A, ZFYVE21
Column: mmc2.xlsx-All_Datasets-TC

Paper: PMC12539262 (part 1 of 2)
